Paper: PMC9756479
Source: Rummagene, which extracts columns of genes from supplementary tables. Genes are given as human symbols even where the study used another organism, and not in the table's order.

Column: 12967_2022_3805_MOESM1_ESM.docx-0-Primers
Caption: (Roche Diagnostics, Switzerland). The primers and siRNA Oligo used were listed in Additional file **1**  Additional file 1: Figure S1. Single-cell RNA-seq revealed the distribution of Spectrin-family genes. (A). Quality control of single-cell RNA-seq samples (Nine ccRCC sample). The number of gene expressions in each cell, the sum of gene expressions, and the percentage of mitochondrial genes were illustrated. (B). The correlation of number of genes in the cells with the sum of gene expression and the percentage of mitochondrial genes. (C). 3000 hypervariable genes from all the genes shown in red and the top 10 hypervariable genes. (D). Distribution of different clusters in ccRCC tissues obtained by UMAP algorithm. (E). Heatmap showed the results of the cell cluster obtained by cell marker gene annotation were consistent with those obtained by “singleR” package annotation. Figure S2. Univariate and multivariate cox regression to assess the prognosis value of Spectrin-family genes. (A). Univariate and multivariate cox regression between Spectrin-family genes and overall survival (OS). (B). Univariate and multivariate cox regression between Spectrin-family genes and disease-specific survival (DSS). (C). Univariate and multivariate cox regression between Spectrin-family genes and progression survival interval (PFI). Figure S3. Correlation and function enrichment of Spectrin-family genes. (A). The expression correlation analysis of Spectrin-family genes. (B). Functional enrichment demonstrated that Spectrin-family genes were mainly involved in the interaction between L1 and Ankyrins. (*: P<0.05; **: P<0.01). Figure S4. Identification of SPTBN1 expression level in the TCGA and CCLE pan-cancer dataset. (A-B). Pan-cancer expression level of SPTBN1 form TCGA database (A) and CCLE database (B). (ns: no significant; *: P<0.05; **: P<0.01; ***:P<0.001). Figure S5. The expression level of SPTBN1 in GEO datasets and IHC staining. (A-F). The expression level of SPTBN1 in GSE40435 cohort (A), GSE53757 cohort (B), GSE6344 cohort (C), GSE46699 cohort (D), GSE105261 cohort (E) and GSE66270 cohort (F). (G). IHC staining revealed SPTBN1 was down-regulated in ccRCC tissue compared with adjacent normal renal tissue. Figure S6. The protein expression level of SPTBN1 among different clinical grades ccRCC patients. (A). The protein expression level of SPTBN1 among different grade ccRCC patients in CPTAC cohort. (B). The protein expression level of SPTBN1 among different grade ccRCC patients in FUSCC-ccRCC cohort among Chinese ccRCC patients. (**: P<0.05). Figure S7. The correlation between SPTBN1 and survival outcomes in different clinicopathological characteristics subgroups. (A). The correlation between SPTBN1 and survival outcomes among age<=60 and age>60 subgroups. (B). The correlation between SPTBN1 and survival outcomes among female and male subgroups. (C). The correlation between SPTBN1 and survival outcomes among stage I-II and stage III-IV subgroups. (D). The co [...]
Genes (9): PFKFB3, SPTBN1, ENO2, SLC2A1, GPT2, PFKP, HK2, PKM, LDHA
